Source: Rummagene, which extracts columns of genes from supplementary tables. Genes are given as human symbols even where the study used another organism, and not in the table's order.

Genes (7): CCR7 CCL21 CCL19 CD44 SLAMF1 LGR5 CD34
Column: 12916_2026_5030_MOESM1_ESM.docx-0-Target

Genes (5): LGALS9 RB1 CCR7 ARHGAP18 KMT2D
Column: 12916_2026_5030_MOESM1_ESM.docx-1-Antibody

Paper: PMC13579993
